Gene lists read by software from the paper's tables and supplementary files (Rummagene). Names were converted to human gene symbols, whatever the organism studied; row order is not kept.

Genes (17): ELMO1, ZMIZ1, TYK2, RUNX3, IL13, RGS14, NOS2, ELOVL6, TRIM10, STAT2, RNF216, SH2B3, PRR5L, BTN2A1, IL23R, ZC3H12C, IFIH1
Column: supplementary_table_bbaf032.docx-3-Supplementary_Table_3_Forty-two_genetic_loci_associated_with_psoriasis_3

Genes (17): PRSS8, HSPA1A, SWAP70, CXCL16, ABO, TNXB, IER3, HLA-DQA2, NEU1, APOF, VPS26A, IL7R, AIF1, B3GNT2, IL17RD, MAPRE1, FCGR3A
Column: supplementary_table_bbaf032.docx-7-Supplementary_Table_7_Colocalization_results

Genes (31): CD2, PDE4B, IL12B, TNF, PDE4A, ATP4A, JAK2, CYP27B1, RARA, HSPA1A, DHFR, NR3C1, JAK3, FCGR3A, PPIA, IL36R, AIF1, IL23A, RARG, RARB, ITGAL, HMGCR, KEAP1, IL17RA, IL17A, RXRA, RXRB, IL1RAP, FKBP1A, IL17F, JAK1
Column: supplementary_table_bbaf032.docx-9-Supplementary_Table_9_PPI_network_results_between_psoriasis-related_proteins_and_mature_target_proteins

Genes (28): NR3C1, TRPV1, IL17F, PPIA, FCGR3A, PDE4B, HMGCR, JAK2, RARG, PPP3CA, PDE4D, ITGAL, FKBP1A, RARB, TYK2, RXRG, IL17RA, RXRB, RARA, PDE4A, JAK3, IL1RAP, JAK1, IL17A, RXRA, IL23A, IL36R, TNF
Column: supplementary_table_bbaf032.docx-9-Supplementary_Table_9_PPI_network_results_between_psoriasis-related_proteins_and_mature_target_proteins_1

Genes (6): NEU1, ABO, TNXB, FCGR3A, AIF1, HSPA1A
Column: supplementary_table_bbaf032.docx-10-Supplementary_Table_10_Effects_after_knocking_out_psoriasis-relative_genes

Paper: PMC11781221
